Paper: PMC6760570
Source: Rummagene, which extracts columns of genes from supplementary tables. Genes are given as human symbols even where the study used another organism, and not in the table's order.

Column: 41374_2019_Article_230.nxml--Gene
Caption: group. Up-regulated and down-regulated genes at 10-fold difference are listed in Tables 3 and **4**  Down-regulated genesTXNIPG0S2LOC100130502LOC440910EPHA4POTEIlnc-SLC4A1AP-1LIX1ARRDC3C6orf141FEZF1-AS1FEZF1LHX2LOC440896PAX6LMO1LHX5-AS1VWFDDIT3DLK1MEG3POTEB3ARRDC4PRTGCPLX3NUPR1MT1MMT1EMT1GMT1HARSGBAHCC1FLJ11710TAC4RAXAPC2GPCPD1POTEDPNCKCOPG2IT1
Genes (8): APP DYRK1A ETS2 GAPDH KRT14 RCAN1 SOD1 TERT

Column: 41374_2019_Article_230.nxml--Gene_symbol
Genes (31): APC2 ARRDC3 ARRDC4 ARSG BAHCC1 C6orf141 CPLX3 DDIT3 DLK1 EPHA4 FEZF1 G0S2 GPCPD1 LHX2 LIX1 LMO1 MT1E MT1G MT1H MT1M NUPR1 PAX6 PNCK POTEB3 POTED POTEI PRTG RAX TAC4 TXNIP VWF
